Source: Rummagene, which extracts columns of genes from supplementary tables. Genes are given as human symbols even where the study used another organism, and not in the table's order.

Genes (6): C4A, C2, C7, C6, C5, C3
Column: MOL2-16-1493-s006.xlsx-Table_S2-Unnamed_1; MOL2-16-1493-s004.xlsx-Table_S1-Unnamed_1
Caption: identify features that would be most like to be associated with cluster stratification (Table **S2**)  Table S2. Data matrix of candidate biomarker features associated with cluster stratification  Click here for additional data file

Paper: PMC8978521
